Source: Rummagene, which extracts columns of genes from supplementary tables. Genes are given as human symbols even where the study used another organism, and not in the table's order.

Genes (10): SLC22A8, SLC22A4, ABCB1, SLC22A6, SLC47A1, ABCC4, SLC22A2, SLCO4C1, SLC22A5, ABCC2
Column: pharmaceutics-11-00624.nxml--Gene_Name
Caption: important renal drug transporters, as designated by the International Transport Consortium, are listed in **Table 1**  Drug substrates of renal drug transporters (adapted from reference [23])ABCB1ABCC2ABCC4SLC22A2SLC22A4SLC22A5SLC47A1SLC22A6SLC22A8SLCO4C1

Paper: PMC6956294
